Paper: PMC9465622
Source: Rummagene, which extracts columns of genes from supplementary tables. Genes are given as human symbols even where the study used another organism, and not in the table's order.

Column: Table1.XLSX-Identified_Loci_for_OA-Overlapped_Gene
Caption: Click here for additional data file
Genes (58): ABCC1 ADAMTS18 AHCYL2 AMPH API5 BABAM2 BBS9 C1GALT1 CALN1 CCDC148 CDH4 CDK5RAP2 CENPK CFAP161 CLVS1 COBLL1 CSMD1 DAB1 DDX59 DGKB DPY19L4 EPAS1 EYA2 GNG7 GPC6 GRM7 HSD17B12 KATNIP LAMB3 LAMC3 LIN7A LMNTD1 LRRC4C MEX3A MMD2 MYO18B NLGN1 NRXN1 NSMCE2 ONECUT2 PLAGL1 PLBD1 POMT2 PRKCE PRTFDC1 PSMG4 RAB25 RASGEF1C RBMS3 RHOBTB1 RORC SH2D7 SLC38A1 STOX2 TSPAN13 ZBTB42 ZIC4 ZNF804B

Column: Table1.XLSX-Enrichment_Analysis-Unnamed_3
Caption: Click here for additional data file
Genes (10): AHCYL2 AMPH C1GALT1 EPAS1 GNG7 HSD17B12 LAMC3 LRRC4C RHOBTB1 RORC
